Paper: PMC7578862 (part 1 of 3)
Source: Rummagene, which extracts columns of genes from supplementary tables. Genes are given as human symbols even where the study used another organism, and not in the table's order.

Column: JCMM-24-11874-s008.xlsx-Control_m6A_peaks_annotation-Unnamed_3
Caption: and 3405 m6A peaks were identified in the controls and PCOS patients, respectively (Table **S4**)  Table S4  Click here for additional data file
Genes (1601): AACS, AARS1, ABAT, ABCC1, ABCC5, ABCG1, ABHD12, ABHD17B, ABI1, ABLIM1, ABR, ABTB3, ACER2, ACSL3, ACSL6, ACSM4, ACTBL2, ACTN2, ACTN4, ACVR2A, ACVR2B, ADAM10, ADAMTS16, ADAMTS17, ADAMTS19, ADAMTS2, ADAMTS20, ADAMTS6, ADAMTSL1, ADAMTSL2, ADAMTSL3, ADARB1, ADARB2, ADCY1, ADCY8, ADGRB1, ADGRB3, ADGRE3, ADGRL3, ADGRV1, AFF1, AFF3, AFG1L, AFG2A, AGAP1, AGBL1, AGBL4, AGFG2, AGMO, AGR3, AHCTF1, AHDC1, AHR, AJAP1, AK3, AK5, AK9, AKAP12, AKAP13, AKAP6, ALDH16A1, ALDH1A2, ALK, ALMS1, ALPK2, AMMECR1L, AMOTL2, AMPH, ANAPC7, ANGPT1, ANGPT2, ANK1, ANK2, ANKRD20A1, ANKRD27, ANKRD44, ANKS1B, ANO10, ANO2, ANO4, ANO6, ANO9, ANP32E, ANTXR2, ANXA4, AP1AR, AP3B1, AP3S1, APOBEC3D, ARAP1, ARAP2, ARB2A, ARF6, ARFGEF2, ARHGAP10, ARHGAP15, ARHGAP18, ARHGAP24, ARHGAP26, ARHGAP32, ARHGAP42, ARHGEF18, ARID2, ARID4A, ARK2N, ARL15, ARMC8, ARMH4, ARPC1A, ARRB1, ARSB, ARSJ, ARSK, ASAH1, ASAP1, ASAP2, ASB8, ASCC1, ASCC3, ASPSCR1, ATE1, ATF2, ATF7, ATF7-NPFF, ATG10, ATG4A, ATG9B, ATL2, ATOSA, ATP10B, ATP2A3, ATP2B2, ATP8A1, ATP8A2, ATP8B1, AUTS2, BAALC, BACH2, BAG4, BAHCC1, BAIAP2L1, BAK1, BANK1, BAZ2B, BBS9, BCKDHB, BCL11B, BCL2, BEST4, BHLHE40, BICC1, BICD1, BICD2, BLTP3B, BLZF1, BMP1, BMPR1B, BNC2, BNIP5, BOK, BORCS5, BRAF, BRCA2, BRI3, BRINP2, BRSK2, BRWD1, BTBD8, C11orf16, C11orf65, C12orf42, C12orf56, C16orf95, C17orf67, C18orf63, C1GALT1, C1GALT1C1, C2CD2, C2CD3, C3, C6orf136, C7orf57, CABCOCO1, CABIN1, CABLES1, CACNA1A, CACNA1C, CACNA1D, CACNA1H, CACNA2D3, CACNA2D4, CACNB2, CACNG2, CADM1, CADM2, CADPS, CADPS2, CALN1, CAMK2A, CAMK4, CAMKMT, CAMTA1, CAP2, CARD18, CARF, CASK, CASZ1, CATSPERB, CATSPERD, CATSPERT, CBL, CBLL1, CC2D2A, CCDC125, CCDC148, CCDC18, CCDC61, CCNA2, CCNI, CCSER1, CD200, CD5, CD93, CDADC1, CDH12, CDH13, CDH18, CDH20, CDH23, CDH4, CDH7, CDH8, CDK14, CDK19, CDK6, CDK8, CDKAL1, CDKL1, CDSN, CEBPA, CELF4, CENPC, CEP128, CEP162, CEP290, CEP295NL, CEP43, CEP63, CERKL, CFAP221, CFAP299, CFAP45, CFAP46, CFAP47, CFAP54, CFAP77, CHCHD3, CHD7, CHD9, CHIC1, CHID1, CHKA, CHM, CHMP6, CHRNA9, CHST15, CHST7, CHST9, CHSY1, CHSY3, CLDN10, CLIP4, CLMN, CLSTN2, CLYBL, CMSS1, CNBD1, CNBP, CNOT12, CNOT2, CNOT6L, CNTLN, CNTN4, CNTN5, CNTNAP2, CNTNAP5, COG5, COL18A1, COL19A1, COL21A1, COL22A1, COL23A1, COL25A1, COL4A1, COL4A2, COL4A3, COL4A5, COL5A1, COL5A2, COL6A2, COL9A2, COLEC12, COLGALT2, COPG1, COPS8, COQ7, CORO7, CORO7-PAM16, COX7B2, CPEB3, CPED1, CPLANE1, CPLX2, CPS1, CPXM2, CREB5, CRMP1, CRPPA, CRTC3, CRYBG1, CSGALNACT2, CSMD1, CSMD2, CSMD3, CSNK1G1, CSPG5, CTDP1, CTNNA2, CTNNA3, CTNND2, CTPS2, CTU2, CUBN, CUL4A, CUL4B, CUX2, CYFIP2, CYP24A1, CYP4F2, CYRIA, CYTH3, CYYR1, DAAM1, DAB1, DACH1, DAGLA, DAPK3, DBN1, DCAF8L1, DCBLD1, DCBLD2, DCC, DCDC1, DCLK1, DCLK2, DCP1A, DCPH1, DDC, DDR2, DDX1, DEFB125, DENND4C, DEPP1, DERA, DGKB, DHRS9, DHX30, DHX36, DHX9, DIAPH1, DIAPH3, DIDO1, DIP2C, DISC1, DLEC1, DLG2, DLGAP1, DLGAP2, DMD, DMRTB1, DMXL2, DNAH10, DNAH11, DNAH14, DNAH17, DNAH6, DNAH7, DNAI7, DNAJC1, DNAJC16, DNAJC6, DNER, DNM3, DNTTIP1, DOC2B, DOCK1, DOCK2, DOCK5, DOCK7, DOP1A, DOT1L, DPP10, DPP6, DPY19L1, DPYSL5, DRC3, DRC7, DSCAM, DSTN, DSTYK, DTHD1, DTNA, DTNBP1, DTWD2, DYM, DYNC1I1, DYNC1I2, DYNC2H1, DYRK4, DYSF, DZIP3, E2F1, E2F3, EAPP, EBF1, EBF2, ECE1, ECHS1, ECSCR, EDIL3, EEF1A2, EEF1AKMT4-ECE2, EFCAB11, EFCAB13, EFNB2, EIF2B3, EIF2S3B, EIF3A, EIPR1, ELAVL2, ELAVL4, ELF2, ELMO1, ELP4, EML5, ENAH, ENOPH1, ENTHD1, ENTPD1, ENTREP2, EPB41L2, EPHA1, EPHA2, EPHA3, EPHA7, ERBB4, ERBIN, ERC2, ERG, ERN2, ESR2, ESRRB, ESRRG, ETFA, ETNPPL, ETS2, ETV1, ETV6, EVC2, EVI5, EXOC3L2, EXOC4, EYS, F10, FA2H, FAF2, FAM120A, FAM124A, FAM135B, FAM13A, FAM13B, FAM161A, FAM186A, FAM240B, FAM53B, FAM78B, FANCC, FAR2, FARS2, FAT3, FBLN1, FBLN2, FBN2, FBRSL1, FBXL13, FBXL17, FBXL4, FBXL7, FBXO22, FBXO4, FBXW7, FBXW9, FCHSD2, FCN1, FER, FGD4, FGF10, FGF11, FGF12, FGF14, FGGY, FHAD1, FHOD3, FILIP1, FKBP5, FLT4, FMN2, FMO2, FNIP2, FOSB, FOXK2, FOXN3, FOXO3, FOXP2, FRAS1, FREM1, FRMD3, FRMD4A, FRMD4B, FRMPD2, FRMPD3, FRMPD4, FRS3, FSCN2, FUT4, FXR2, G6PD, GAB1, GAB4, GABBR2, GABPA, GABRB1, GABRB2, GAD2, GAK, GAL3ST4, GALNT13, GALNT17, GALNTL6, GALR1, GALR2, GAPVD1, GAS1, GBA1, GBE1, GBGT1, GBP3, GCC1, GCK, GFM2, GFOD1, GFRA1, GFRA2, GHR, GIGYF2, GIT2, GLCE, GLDC, GLI2, GLI3, GLIPR1, GLIS1, GLIS3, GLYR1, GMDS, GNAO1, GNB1, GNGT1, GPATCH1, GPBP1, GPC3, GPC5, GPC6, GPM6B, GPNMB, GPR141, GPR26, GPR39, GPR88, GRB2, GREB1, GREM1, GREM2, GRHPR, GRIA4, GRID1, GRIK1, GRIK2, GRIN1, GRIN2A, GRIN2B, GRM3, GRM4, GRM5, GRM7, GRXCR1, GTF2A1L, GTF2E1, GUCA1C, GUCY1B1, H2AC13, H2BC15, HAUS2, HBE1, HBG2, HCN1, HDAC4, HECW1, HECW2, HERC4, HIPK1, HIPK2, HIVEP1, HIVEP2, HIVEP3, HLCS, HLF, HLTF, HLX, HMCN2, HMGB4, HNRNPA1L3, HNRNPD, HOXB4, HPCAL1, HS2ST1, HS3ST3B1, HS3ST4, HS6ST1, HS6ST2, HSD17B4, HSDL1, HSF2BP, HSPA12A, HSPE1-MOB4, ICA1L, ICMT, IFT52, IGDCC4, IGF2BP2, IKZF4, IL18R1, IL1A, IL1RAPL1, IL1RAPL2, IL21R, IL36G, IMPG1, INIP, INO80, INPP4B, INS-IGF2, IPCEF1, IPO5, IQCJ, IQCJ-SCHIP1, IQGAP1, IQGAP2, IQSEC3, ISG20L2, ISM1, ITCH, ITFG1, ITGA9, ITGB1, ITGB6, ITIH2, ITIH4, ITPK1, ITPR1, ITPR2, ITPRID1, IYD, IZUMO4, JAK2, JAKMIP1, JAM3, JARID2, JMJD1C, JUN, KALRN, KANK1, KAZN, KCNAB1, KCNC1, KCND2, KCNIP4, KCNJ13, KCNJ16, KCNJ6, KCNK17, KCNK2, KCNK3, KCNMA1, KCNMB2, KCNN3, KCNQ1, KCNQ5, KDM2B, KDM4B, KDM6A, KDM7A, KHDRBS2, KIAA0753, KIAA1549, KIAA1671, KIAA1958, KIF11, KIF19, KIF1A, KIF1B, KIF23, KIF26B, KIF5C, KIF6, KIR3DL1, KIR3DL2, KIRREL1, KIRREL3, KISS1, KLF6, KLHDC2, KLHDC4, KLHL1, KLHL36, KLK7, KMT2C, KPNA1, KRR1, KSR2, LAMB4, LAPTM4B, LCORL, LDAH, LEF1, LGALS12, LGR6, LHFPL2, LHFPL3, LHFPL6, LHPP, LIG1, LIMD1, LIN54, LINGO2, LIPC, LITAF, LMX1A, LOC400499, LONRF2, LRBA, LRCH2, LRFN5, LRMDA, LRP1B, LRP5, LRP6, LRP8, LRPAP1, LRPPRC, LRRC20, LRRC28, LRRC31, LRRC49, LRRC7, LRRC8A, LRRC8C, LTN1, LUC7L, LUC7L3, LURAP1L, LUZP2, LYPD6, MACROD2, MAD1L1, MAD2L1, MAD2L2, MAGI2, MAK, MALRD1, MAML2, MAMLD1, MAP2, MAP4, MAP9, MAPK1, MAPK10, MAPK14, MAPK8IP3, MARCHF1, MARCHF11, MARCHF6, MAST4, MBD5, MBNL2, MBOAT1, MBOAT2, MCC, MCF2, MCF2L2, MCHR2, MCPH1, MDM4, MDN1, ME1, MECP2, MEGF10, MEGF11, MEGF9, MEI1, MEIKIN, MEIOB, MEP1A, MGAM, MGAM2, MGLL, MGST2, MICAL3, MICU1, MICU3, MIMS1, MISO1, MITF, MKLN1, MLIP, MMD, MMP16, MMP26, MOB4, MORC4, MPHOSPH8, MPP2, MPP4, MROH9, MRTFB, MSL2, MSRA, MTAP, MTHFD2L, MTMR1, MTMR12, MTNR1A, MTNR1B, MTOR, MTR, MTRFR, MTUS2, MUC16, MUC2, MUC3A, MUC4, MUC5AC, MUSK, MX1, MXI1, MYH15, MYLK, MYO10, MYO16, MYO18B, MYO1D, MYO3B, MYO5B, MYO7A, MYO9A, MYOM1, MYT1L, N4BP2, NAAA, NAALADL2, NAP1L1, NBEA, NBPF10, NBPF3, NCALD, NCAM1, NCKAP1, NCOA1, NCOA2, NCOA3, NCOA6, NDRG1, NDST4, NDUFA9, NDUFB6, NDUFS6, NEB, NEBL, NEGR1, NEK11, NEK9, NELL1, NEURL4, NF2, NFE2L1, NFE2L2, NFIC, NKAIN2, NKAIN3, NLGN1, NLK, NLRP8, NOL10, NOTCH3, NOTCH4, NOX3, NOX4, NPFFR1, NPR3, NR2F1, NR3C1, NR3C2, NR5A2, NRCAM, NRF1, NRG3, NRXN3, NSD3, NT5DC1, NTMT2, NTN1, NTN5, NTNG2, NUDCD1, NUP35, NUP54, NUP88, NXPE2, OASL, ODR4, OIP5, OLA1, OLFML1, OOSP2, OPCML, OPRM1, OPRPN, OR10Z1, OR2A14, OR51B5, OR52D1, OSBPL10, OSBPL8, OSTN, OTOG, OTOGL, OTUD3, OTUD4, OTUD6B, OVCH1, OXCT1, P2RX1, P3R3URF-PIK3R3, P4HA3, PABIR3, PACRG, PACSIN2, PAK1, PAK5, PALLD, PAM, PAN3, PAPPA2, PARD3B, PARP8, PARVA, PAX5, PAX6, PAX7, PAX9, PAXIP1, PBX1, PCDH15, PCDH19, PCDHA1, PCDHA11, PCDHA12, PCDHA13, PCDHA2, PCDHA3, PCDHA5, PCDHA6, PCDHA7, PCDHA8, PCGF5, PCMTD1, PCNX1, PCNX2, PCSK5, PCSK6, PCSK9, PDE10A, PDE3B, PDE4D, PDE5A, PDE7A, PDE7B, PDE8B, PDGFC, PDGFD, PDP2, PDSS2, PDZD2, PEAK1, PER3, PFDN6, PFKFB3, PGBD5, PGM2, PGM3, PHACTR1, PHACTR3, PHF10, PHF12, PHF5A, PHLPP1, PI4KB, PID1, PIEZO2, PINX1, PIP5K1B, PIP5K1C, PITPNB, PIWIL4, PKD1L1, PKD1L2, PKD2, PKHD1, PKIB, PKMYT1, PKP4, PLA2G4A, PLA2R1, PLCB1, PLCB4, PLCD4, PLCE1, PLCH1, PLCL1, PLCL2, PLD5, PLEKHA2, PLEKHA7, PLEKHG7, PLEKHM3, PLPPR1, PLPPR3, PLPPR5, PLSCR3, PLVAP, PLXDC2, PLXNA4, PMEPA1, PNPLA1, POC1A, POFUT3, POLR3GL, POPDC1, POU2F1, PPARA, PPEF1, PPIG, PPM1D, PPM1E, PPM1H, PPM1L, PPP1R12A, PPP1R42, PPP2R2D, PPP2R5A, PPP6R2, PPP6R3, PRAM1, PRDM10, PRDM15, PRDM16, PRDM5, PRDM8, PRKAG2, PRKCA, PRKCB, PRKCI, PRKCZ, PRKD1, PRKG1, PRKN, PRR7, PRSS16, PRSS23, PRSS58, PSEN2, PSME4, PTAR1, PTCHD4, PTGFR, PTK2B, PTP4A1, PTPN14, PTPN9, PTPRD, PTPRF, PTPRJ, PTPRK, PTPRM, PTPRN2, PTPRO, PTPRT, QTMAN, RAB1A, RAB28, RAB30, RABGEF1, RAD50, RAD51B, RAD52, RAI14, RALYL, RAP1GAP2, RAP1GDS1, RAP2B, RAPGEF6, RAPH1, RARA, RASGRF1, RASGRP1, RASSF4, RASSF6, RASSF8, RBBP8, RBFOX1, RBFOX2, RBM25, RBMS3, RBPJ, RC3H2, RCOR1, REDIC1, REEP1, REEP3, RELL1, RELN, REPS2, RERE, REV3L, RGL1, RGS16, RGS22, RGS6, RGS7, RHAG, RHOT1, RIGI, RILPL1, RIMS1, RIMS4, RIPOR3, RIT2, RMP64, RND3, RNF111, RNF130, RNF2, RNF213, RNF40, RNGTT, RNLS, ROBO1, ROR1, RORA, RORB, RPGR, RPH3AL, RPIA, RPRD1A, RPS10-NUDT3, RPS6KA2, RPS6KA3, RPS6KA5, RPS6KC1, RPTOR, RSF1, RSL24D1, RTEL1, RTKN2, RTN4R, RTN4RL1, RUBCN, RUFY2, RUNX1T1, RUNX3, RYR2, S100A13, S100P, SBF2, SBK1, SBNO1, SBNO2, SCAI, SCARA5, SCFD2, SCG3, SCN11A, SCN3A, SCNN1B, SDCCAG8, SDK1, SDK2, SEC11C, SEH1L, SELP, SEMA3C, SEMA5A, SEPHS1, SEPTIN10, SEPTIN2, SEPTIN7, SERGEF, SERPINA9, SERTM1, SEZ6L2, SFXN5, SGCA, SGCD, SGCZ, SGIP1, SGPP2, SH3GL3, SH3PXD2A, SH3PXD2B, SH3TC1, SHCBP1, SHCBP1L, SHISA9, SHOC2, SHOX, SHROOM4, SHTN1, SIDT1, SIK3, SIPA1L1, SIPA1L3, SKAP2, SLC12A2, SLC15A2, SLC15A4, SLC15A5, SLC16A2, SLC16A4, SLC1A1, SLC22A15, SLC22A7, SLC24A3, SLC25A43, SLC25A48, SLC26A4, SLC26A8, SLC2A11, SLC2A5, SLC35A3, SLC35D1, SLC35E2B, SLC35F3, SLC35F4, SLC38A6, SLC39A11, SLC39A8, SLC44A5, SLC4A4, SLC5A1, SLC5A4, SLC7A14, SLC8A1, SLC8A2, SLC9A1, SLC9A7, SLC9A8, SLC9C1, SLCO2A1, SLCO5A1, SLFN11, SLIT1, SLPI, SLTM, SMAD2, SMIM8, SMOC1, SMOC2, SNCA, SNCAIP, SND1, SNPH, SNTG1, SNTG2, SNX24, SNX25, SOBP, SORBS2, SORBS3, SORCS3, SOS1, SOWAHC, SOX6, SPACA3, SPAG17, SPAG6, SPAG9, SPARCL1, SPATA17, SPATA18, SPATA7, SPDYA, SPEF2, SPIDR, SPMIP9, SPOCK3, SPOP, SPPL2B, SPSB4, SPTA1, SPTLC3, SQOR, SRGAP1, SRGAP3, SRGN, SRI, SRPX, SSBP2, SSU72, ST18, ST6GALNAC2, ST7, ST8SIA1, STAB2, STAC3, STAM2, STAP1, STARD10, STARD13, STARD8, STAT5B, STK17B, STK39, STON1-GTF2A1L, STPG2, STX2, STXBP5L, STYX, SUGCT, SUMF1, SUN1, SV2B, SVOPL, SYCP2L, SYN3, SYNDIG1, SYT1, SYT7, SYTL5, TACC2, TAF3, TAF4, TAFA1, TAFA2, TAFA5, TAL1, TANGO6, TAOK1, TAS2R3, TBC1D19, TBC1D22A, TBC1D2B, TBC1D30, TBC1D5, TBC1D8, TBCEL, TBCK, TBK1, TBL1X, TBL1XR1, TCAF1, TCEA3, TCF12, TCF25, TCF4, TENM1, TENM3, TENM4, TENT4A, TERT, TESK2, TESPA1, TGFBR2, THAP7, THAP9, THSD4, THSD7A, THSD7B, TICAM2, TIMD4, TIMM50, TIMP2, TLK2, TLL1, TLN2, TM9SF4, TMA16, TMCC1, TMED7, TMED7-TICAM2, TMEM117, TMEM119, TMEM120B, TMEM131L, TMEM132C, TMEM132D, TMEM14B, TMEM156, TMEM178A, TMEM229B, TMEM232, TMEM242, TMEM244, TMEM252, TMEM255B, TMEM266, TMEM62, TMEM8B, TMEM97, TMEM9B, TMOD1, TMPRSS11B, TMX3, TNFRSF10A, TNFRSF19, TNFRSF21, TNFSF11, TNRC6A, TNS1, TNS3, TNXB, TOM1L1, TOP2B, TOX2, TP73, TPM4, TPO, TRABD, TRAF7, TRAK1, TRAPPC10, TRAPPC9, TRDN, TRHR, TRIM24, TRIM26, TRIM33, TRIM44, TRIM52, TRIM55, TRIO, TRMT11, TRPC6, TRPC7, TRPM4, TRPS1, TRUB2, TSBP1, TSHZ2, TSNARE1, TSPAN11, TSPAN7, TSPEAR, TTC34, TTC7B, TTLL11, TUBGCP2, TUSC3, TWIST2, TZMP1, UBE2E3, UBE2F, UBE2G1, UBE2N, UBE2Q1, UBE3C, UBR3, UBXN2A, UFD1, UFSP2, UGGT1, UGGT2, UGT8, UHMK1, ULK4, UNC13B, UNC13C, UNC5A, UNC5C, UNC5D, UNK, UPF3A, USH2A, USP30, USP32, USP35, USP36, USP6NL, UST, UTRN, UVRAG, VASN, VBP1, VCF2, VCL, VCPIP1, VDAC3, VEPH1, VPS13A, VPS13B, VPS13C, VPS35L, VPS50, VPS8, VRK2, VSTM2L, VTI1A, VWA5B1, WARS1, WASF3, WASHC4, WDFY2, WDR26, WDR33, WDR7, WDR72, WDR75, WDR86, WNT7A, WWC2, WWOX, WWP2, XAF1, XG, XKR4, XKR6, XPNPEP3, XRCC4, XXYLT1, YEATS4, YWHAE, ZBTB7C, ZC2HC1C, ZCCHC2, ZDHHC11B, ZDHHC17, ZDHHC7, ZEB2, ZFHX3, ZFP36L2, ZFP37, ZFP91, ZFYVE16, ZFYVE28, ZMAT4, ZMYM2, ZNF12, ZNF367, ZNF385B, ZNF385D, ZNF418, ZNF423, ZNF511-PRAP1, ZNF512, ZNF516, ZNF532, ZNF559, ZNF559-ZNF177, ZNF609, ZNF674, ZNF708, ZNF804B, ZNF862, ZNF875, ZNF98, ZNRF2, ZNRF3, ZP4, ZPBP, ZPR1, ZRANB3, ZWILCH

Column: JCMM-24-11874-s008.xlsx-Control_m6A_peaks_annotation-Unnamed_4
Caption: and 3405 m6A peaks were identified in the controls and PCOS patients, respectively (Table **S4**)  Table S4  Click here for additional data file
Genes (1599): AACS, AARS1, ABAT, ABCC1, ABCC5, ABCG1, ABHD12, ABHD17B, ABI1, ABLIM1, ABR, ABTB3, ACER2, ACSL3, ACSM4, ACTBL2, ACTN2, ACTN4, ACVR2A, ACVR2B, ADAM10, ADAMTS16, ADAMTS17, ADAMTS19, ADAMTS2, ADAMTS20, ADAMTS6, ADAMTSL1, ADAMTSL2, ADAMTSL3, ADARB1, ADARB2, ADCY1, ADCY8, ADGRB1, ADGRB3, ADGRE3, ADGRL3, ADGRV1, AFF1, AFF3, AFG1L, AFG2A, AGAP1, AGBL1, AGBL4, AGFG2, AGMO, AGR3, AHCTF1, AHDC1, AHR, AJAP1, AK3, AK5, AK9, AKAP12, AKAP13, AKAP6, ALDH16A1, ALDH1A2, ALK, ALMS1, ALPK2, AMMECR1L, AMOTL2, AMPH, ANAPC7, ANGPT1, ANGPT2, ANK1, ANK2, ANKRD20A1, ANKRD27, ANKRD44, ANKS1B, ANO10, ANO2, ANO4, ANO6, ANO9, ANP32E, ANTXR2, ANXA4, AP1AR, AP3B1, AP3S1, APOBEC3D, ARAP1, ARAP2, ARB2A, ARF6, ARFGEF2, ARHGAP10, ARHGAP15, ARHGAP18, ARHGAP24, ARHGAP26, ARHGAP32, ARHGAP42, ARHGEF18, ARID2, ARID4A, ARK2N, ARL15, ARMC8, ARMH4, ARPC1A, ARRB1, ARSB, ARSJ, ARSK, ASAH1, ASAP1, ASAP2, ASB3, ASB8, ASCC1, ASCC3, ASPSCR1, ATE1, ATF2, ATF7, ATG10, ATG4A, ATG9B, ATL2, ATOSA, ATP10B, ATP2A3, ATP2B2, ATP8A1, ATP8A2, ATP8B1, AUTS2, BAALC, BACH2, BAG4, BAHCC1, BAIAP2L1, BAK1, BANK1, BAZ2B, BBS9, BCKDHB, BCL11B, BCL2, BEST4, BHLHE40, BICC1, BICD1, BICD2, BLTP3B, BLZF1, BMP1, BMPR1B, BNC2, BNIP5, BOK, BORCS5, BRAF, BRCA2, BRI3, BRINP2, BRSK2, BRWD1, BTBD8, BUB1B-PAK6, C11orf16, C11orf65, C12orf42, C12orf56, C16orf95, C17orf67, C18orf63, C1GALT1, C1GALT1C1, C2CD2, C2CD3, C3, C6orf136, C7orf57, CABCOCO1, CABIN1, CABLES1, CACNA1A, CACNA1C, CACNA1D, CACNA1H, CACNA2D3, CACNA2D4, CACNB2, CACNG2, CADM1, CADM2, CADPS, CADPS2, CALN1, CAMK2A, CAMK4, CAMKMT, CAMTA1, CAP2, CARD18, CARF, CASK, CASZ1, CATSPERB, CATSPERD, CATSPERT, CBL, CBLL1, CC2D2A, CCDC125, CCDC148, CCDC18, CCDC61, CCNA2, CCNI, CCSER1, CD200, CD5, CD93, CDADC1, CDH12, CDH13, CDH18, CDH20, CDH23, CDH4, CDH7, CDH8, CDK14, CDK19, CDK6, CDK8, CDKAL1, CDKL1, CDSN, CEBPA, CELF4, CENPC, CEP128, CEP162, CEP290, CEP295NL, CEP43, CEP63, CERKL, CFAP221, CFAP299, CFAP45, CFAP46, CFAP47, CFAP54, CFAP77, CHCHD3, CHD7, CHD9, CHIC1, CHID1, CHKA, CHM, CHMP6, CHRNA9, CHST15, CHST7, CHST9, CHSY1, CHSY3, CLDN10, CLIP4, CLMN, CLSTN2, CLYBL, CMSS1, CNBD1, CNBP, CNOT12, CNOT2, CNOT6L, CNTLN, CNTN4, CNTN5, CNTNAP2, CNTNAP5, COG5, COL18A1, COL19A1, COL21A1, COL22A1, COL23A1, COL25A1, COL4A1, COL4A2, COL4A3, COL4A5, COL5A1, COL5A2, COL6A2, COL9A2, COLEC12, COLGALT2, COPG1, COPS8, COQ7, CORO7, CORO7-PAM16, COX7B2, CPEB3, CPED1, CPLANE1, CPLX2, CPS1, CPXM2, CREB5, CRMP1, CRPPA, CRTC3, CRYBG1, CSGALNACT2, CSMD1, CSMD2, CSMD3, CSNK1G1, CSPG5, CTDP1, CTNNA2, CTNNA3, CTNND2, CTPS2, CTU2, CUBN, CUL4A, CUL4B, CUX2, CYFIP2, CYP24A1, CYP4F2, CYRIA, CYTH3, CYYR1, DAAM1, DAB1, DACH1, DAGLA, DAPK3, DBN1, DCAF8L1, DCBLD1, DCBLD2, DCC, DCDC1, DCLK1, DCLK2, DCP1A, DCPH1, DDC, DDR2, DDX1, DEFB125, DENND4C, DEPP1, DERA, DGKB, DHRS9, DHX30, DHX36, DHX9, DIAPH1, DIAPH3, DIDO1, DIP2C, DISC1, DLEC1, DLG2, DLGAP1, DLGAP2, DMD, DMRTB1, DMXL2, DNAH10, DNAH11, DNAH14, DNAH17, DNAH6, DNAH7, DNAI7, DNAJC1, DNAJC16, DNAJC6, DNER, DNM3, DNTTIP1, DOC2B, DOCK1, DOCK2, DOCK5, DOCK7, DOP1A, DOT1L, DPP10, DPP6, DPY19L1, DPYSL5, DRC3, DRC7, DSCAM, DSTN, DSTYK, DTHD1, DTNA, DTNBP1, DTWD2, DYM, DYNC1I1, DYNC1I2, DYNC2H1, DYRK4, DYSF, DZIP3, E2F1, E2F3, EAPP, EBF1, EBF2, ECE1, ECHS1, ECSCR, EDIL3, EEF1A2, EEF1AKMT4-ECE2, EFCAB11, EFCAB13, EFNB2, EIF2B3, EIF2S3B, EIF3A, EIPR1, ELAVL2, ELAVL4, ELF2, ELMO1, ELP4, EML5, ENAH, ENOPH1, ENTHD1, ENTPD1, ENTREP2, EPB41L2, EPHA1, EPHA2, EPHA3, EPHA7, ERBB4, ERBIN, ERC2, ERG, ERN2, ESR2, ESRRB, ESRRG, ETFA, ETNPPL, ETS2, ETV1, ETV6, EVC2, EVI5, EXOC3L2, EXOC4, EYS, F10, FA2H, FAF2, FAM120A, FAM124A, FAM135B, FAM13A, FAM13B, FAM161A, FAM186A, FAM240B, FAM53B, FAM78B, FANCC, FAR2, FARS2, FAT3, FBLN1, FBLN2, FBN2, FBRSL1, FBXL13, FBXL17, FBXL4, FBXL7, FBXO22, FBXO4, FBXW7, FBXW9, FCHSD2, FCN1, FER, FGD4, FGF10, FGF11, FGF12, FGF14, FGGY, FHAD1, FHOD3, FILIP1, FKBP5, FLT4, FMN2, FMO2, FNIP2, FOSB, FOXK2, FOXN3, FOXO3, FOXP2, FRAS1, FREM1, FRMD3, FRMD4A, FRMD4B, FRMPD2, FRMPD3, FRMPD4, FRS3, FSCN2, FUT4, FXR2, G6PD, GAB1, GAB4, GABBR2, GABPA, GABRB1, GABRB2, GAD2, GAK, GAL3ST4, GALNT13, GALNT17, GALNTL6, GALR1, GALR2, GAPVD1, GAS1, GBA1, GBE1, GBGT1, GBP3, GCC1, GCK, GFM2, GFOD1, GFRA1, GFRA2, GHR, GIGYF2, GIT2, GLCE, GLDC, GLI2, GLI3, GLIPR1, GLIS1, GLIS3, GLYR1, GMDS, GNAO1, GNB1, GNGT1, GPATCH1, GPBP1, GPC3, GPC5, GPC6, GPM6B, GPNMB, GPR141, GPR26, GPR39, GPR75-ASB3, GPR88, GRB2, GREB1, GREM1, GREM2, GRHPR, GRIA4, GRID1, GRIK1, GRIK2, GRIN1, GRIN2A, GRIN2B, GRM3, GRM4, GRM5, GRM7, GRXCR1, GTF2A1L, GTF2E1, GUCA1C, GUCY1B1, H2AC13, H2BC15, HAUS2, HBE1, HBG2, HCN1, HDAC4, HECW1, HECW2, HERC4, HIPK1, HIPK2, HIVEP1, HIVEP2, HIVEP3, HLCS, HLF, HLTF, HLX, HMCN2, HMGB4, HNRNPA1L3, HNRNPD, HOXB4, HPCAL1, HS2ST1, HS3ST3B1, HS3ST4, HS6ST1, HS6ST2, HSD17B4, HSDL1, HSF2BP, HSPA12A, HSPE1-MOB4, ICA1L, ICMT, IFT52, IGDCC4, IGF2, IGF2BP2, IKZF4, IL18R1, IL1A, IL1RAPL1, IL1RAPL2, IL21R, IL36G, IMPG1, INIP, INO80, INPP4B, INS-IGF2, IPCEF1, IPO5, IQCJ, IQCJ-SCHIP1, IQGAP1, IQGAP2, IQSEC3, ISG20L2, ISM1, ITCH, ITFG1, ITGA9, ITGB1, ITGB6, ITIH2, ITIH4, ITPK1, ITPR1, ITPR2, ITPRID1, IYD, IZUMO4, JAK2, JAKMIP1, JAM3, JARID2, JMJD1C, JUN, KALRN, KANK1, KAZN, KCNAB1, KCNC1, KCND2, KCNIP4, KCNJ13, KCNJ16, KCNJ6, KCNK17, KCNK2, KCNK3, KCNMA1, KCNMB2, KCNN3, KCNQ1, KCNQ5, KDM2B, KDM4B, KDM6A, KDM7A, KHDRBS2, KIAA0753, KIAA1549, KIAA1671, KIAA1958, KIF11, KIF19, KIF1A, KIF1B, KIF23, KIF26B, KIF5C, KIF6, KIR3DL1, KIR3DL2, KIRREL1, KIRREL3, KISS1, KLF6, KLHDC2, KLHDC4, KLHL1, KLHL36, KLK7, KMT2C, KPNA1, KRR1, KSR2, LAMB4, LAPTM4B, LCORL, LDAH, LEF1, LGALS12, LGR6, LHFPL2, LHFPL3, LHFPL6, LHPP, LIG1, LIMD1, LIN54, LINGO2, LIPC, LITAF, LMX1A, LONRF2, LRBA, LRCH2, LRFN5, LRMDA, LRP1B, LRP5, LRP6, LRP8, LRPAP1, LRPPRC, LRRC20, LRRC28, LRRC31, LRRC49, LRRC7, LRRC8A, LRRC8C, LTN1, LUC7L, LUC7L3, LURAP1L, LUZP2, LYPD6, MACROD2, MAD1L1, MAD2L1, MAD2L2, MAGI2, MAK, MALRD1, MAML2, MAMLD1, MAP2, MAP4, MAP9, MAPK1, MAPK10, MAPK14, MAPK8IP3, MAST4, MBD5, MBNL2, MBOAT1, MBOAT2, MCC, MCF2, MCF2L2, MCHR2, MCPH1, MDM4, MDN1, ME1, MECP2, MEGF10, MEGF11, MEGF9, MEI1, MEIKIN, MEIOB, MEP1A, MGAM, MGAM2, MGLL, MGST2, MICAL3, MICU1, MICU3, MIMS1, MISO1, MITF, MKLN1, MLIP, MMD, MMP16, MMP26, MOB4, MORC4, MPHOSPH8, MPP2, MPP4, MROH9, MRTFB, MSL2, MSRA, MTAP, MTHFD2L, MTMR1, MTMR12, MTNR1A, MTNR1B, MTOR, MTR, MTRFR, MTUS2, MUC16, MUC2, MUC3A, MUC4, MUC5AC, MUSK, MX1, MXI1, MYH15, MYLK, MYO10, MYO16, MYO18B, MYO1D, MYO3B, MYO5B, MYO7A, MYO9A, MYOM1, MYT1L, N4BP2, NAAA, NAALADL2, NAP1L1, NBEA, NBPF10, NBPF3, NCALD, NCAM1, NCKAP1, NCOA1, NCOA2, NCOA3, NCOA6, NDRG1, NDST4, NDUFA9, NDUFB6, NDUFS6, NEB, NEBL, NEGR1, NEK11, NEK9, NELL1, NEURL4, NF2, NFE2L1, NFE2L2, NFIC, NKAIN2, NKAIN3, NLGN1, NLK, NLRP8, NOL10, NOTCH3, NOTCH4, NOX3, NOX4, NPFFR1, NPR3, NR2F1, NR3C1, NR3C2, NR5A2, NRCAM, NRF1, NRG3, NRXN3, NSD3, NT5DC1, NTMT2, NTN1, NTN5, NTNG2, NUDCD1, NUP35, NUP54, NUP88, NXPE2, OASL, ODR4, OIP5, OLA1, OLFML1, OOSP2, OPCML, OPRM1, OPRPN, OR10Z1, OR2A14, OR51B5, OR52D1, OSBPL10, OSBPL8, OSTN, OTOG, OTOGL, OTUD3, OTUD4, OTUD6B, OVCH1, OXCT1, P2RX1, P4HA3, PABIR3, PACRG, PACSIN2, PAK1, PAK5, PALLD, PALM2AKAP2, PAM, PAN3, PAPPA2, PARD3B, PARP8, PARVA, PAX5, PAX6, PAX7, PAX9, PAXIP1, PBX1, PCDH15, PCDH19, PCDHA1, PCDHA11, PCDHA12, PCDHA13, PCDHA2, PCDHA3, PCDHA5, PCDHA6, PCDHA7, PCDHA8, PCGF5, PCMTD1, PCNX1, PCNX2, PCSK5, PCSK6, PCSK9, PDE10A, PDE11A, PDE3B, PDE4D, PDE5A, PDE7A, PDE7B, PDE8B, PDGFC, PDGFD, PDP2, PDSS2, PDZD2, PEAK1, PER3, PFDN6, PFKFB3, PGBD5, PGM2, PGM3, PHACTR1, PHACTR3, PHF10, PHF12, PHF5A, PHLPP1, PI4KB, PID1, PIEZO2, PINX1, PIP5K1B, PIP5K1C, PITPNB, PIWIL4, PKD1L1, PKD1L2, PKD2, PKHD1, PKIB, PKMYT1, PKP4, PLA2G4A, PLA2R1, PLCB1, PLCB4, PLCD4, PLCE1, PLCH1, PLCL1, PLCL2, PLD5, PLEKHA2, PLEKHA7, PLEKHG7, PLEKHM3, PLPPR1, PLPPR3, PLPPR5, PLSCR3, PLVAP, PLXDC2, PLXNA4, PMEPA1, PNPLA1, POC1A, POFUT3, POLR3GL, POPDC1, POU2F1, PPARA, PPEF1, PPIG, PPM1D, PPM1E, PPM1H, PPM1L, PPP1R12A, PPP1R42, PPP2R2D, PPP2R5A, PPP6R2, PPP6R3, PRAM1, PRDM10, PRDM15, PRDM16, PRDM5, PRDM8, PRKAG2, PRKCA, PRKCB, PRKCI, PRKCZ, PRKD1, PRKG1, PRKN, PRR7, PRSS16, PRSS23, PRSS58, PSEN2, PSME4, PTAR1, PTCHD4, PTGFR, PTK2B, PTP4A1, PTPN14, PTPN9, PTPRD, PTPRF, PTPRJ, PTPRK, PTPRM, PTPRN2, PTPRO, PTPRT, QTMAN, RAB1A, RAB28, RAB30, RABGEF1, RAD50, RAD51B, RAD52, RAI14, RALYL, RAP1GAP2, RAP1GDS1, RAP2B, RAPGEF6, RAPH1, RARA, RASGRF1, RASGRP1, RASSF4, RASSF6, RASSF8, RBBP8, RBFOX1, RBFOX2, RBM25, RBMS3, RBPJ, RC3H2, RCOR1, REDIC1, REEP1, REEP3, RELL1, RELN, REPS2, RERE, REV3L, RFLNA, RGL1, RGS16, RGS22, RGS6, RGS7, RHAG, RHOT1, RIGI, RILPL1, RIMS1, RIMS4, RIPOR3, RIT2, RMP64, RND3, RNF111, RNF130, RNF2, RNF213, RNF40, RNGTT, RNLS, ROBO1, ROR1, RORA, RORB, RPGR, RPH3AL, RPIA, RPRD1A, RPS10-NUDT3, RPS6KA2, RPS6KA3, RPS6KA5, RPS6KC1, RPTOR, RSF1, RSL24D1, RTEL1, RTKN2, RTN4R, RTN4RL1, RUBCN, RUFY2, RUNX1T1, RUNX3, RYR2, S100A13, S100P, SBF2, SBK1, SBNO1, SBNO2, SCAI, SCARA5, SCFD2, SCG3, SCN11A, SCN3A, SCNN1B, SDCCAG8, SDK1, SDK2, SEC11C, SEH1L, SELP, SEMA3C, SEMA5A, SEPHS1, SERGEF, SERPINA9, SERTM1, SEZ6L2, SFXN5, SGCA, SGCD, SGCZ, SGIP1, SGPP2, SH3GL3, SH3PXD2A, SH3PXD2B, SH3TC1, SHCBP1, SHCBP1L, SHISA9, SHOC2, SHOX, SHROOM4, SHTN1, SIDT1, SIK3, SIPA1L1, SIPA1L3, SKAP2, SLC12A2, SLC15A2, SLC15A4, SLC15A5, SLC16A2, SLC16A4, SLC1A1, SLC22A15, SLC22A7, SLC24A3, SLC25A43, SLC25A48, SLC26A4, SLC26A8, SLC2A11, SLC2A5, SLC35A3, SLC35D1, SLC35E2B, SLC35F3, SLC35F4, SLC38A6, SLC39A11, SLC39A8, SLC44A5, SLC4A4, SLC5A1, SLC5A4, SLC7A14, SLC8A1, SLC8A2, SLC9A1, SLC9A7, SLC9A8, SLC9C1, SLCO2A1, SLCO5A1, SLFN11, SLIT1, SLPI, SLTM, SMAD2, SMIM8, SMOC1, SMOC2, SNCA, SNCAIP, SND1, SNPH, SNTG1, SNTG2, SNX24, SNX25, SOBP, SORBS2, SORBS3, SORCS3, SOS1, SOWAHC, SOX6, SPACA3, SPAG17, SPAG6, SPAG9, SPARCL1, SPATA17, SPATA18, SPATA7, SPDYA, SPEF2, SPIDR, SPMIP9, SPOCK3, SPOP, SPPL2B, SPSB4, SPTA1, SPTLC3, SQOR, SRGAP1, SRGAP3, SRGN, SRI, SRPX, SSBP2, SSU72, ST18, ST6GALNAC2, ST7, ST8SIA1, STAB2, STAC3, STAM2, STAP1, STARD10, STARD13, STARD8, STAT5B, STK17B, STK39, STON1-GTF2A1L, STPG2, STX2, STXBP5L, STYX, SUGCT, SUMF1, SUN1, SV2B, SVOPL, SYCP2L, SYN3, SYNDIG1, SYT1, SYT7, SYTL5, TACC2, TAF3, TAF4, TAFA1, TAFA2, TAFA5, TAL1, TANGO6, TAOK1, TAS2R3, TBC1D19, TBC1D22A, TBC1D2B, TBC1D30, TBC1D5, TBC1D8, TBCEL, TBCK, TBK1, TBL1X, TBL1XR1, TCAF1, TCEA3, TCF12, TCF25, TCF4, TENM1, TENM3, TENM4, TENT4A, TERT, TESK2, TESPA1, TGFBR2, THAP7, THAP9, THSD4, THSD7A, THSD7B, TICAM2, TIMD4, TIMM50, TIMP2, TLK2, TLL1, TLN2, TM9SF4, TMA16, TMCC1, TMED7, TMED7-TICAM2, TMEM117, TMEM119, TMEM120B, TMEM131L, TMEM132C, TMEM132D, TMEM14B, TMEM156, TMEM178A, TMEM229B, TMEM232, TMEM242, TMEM244, TMEM252, TMEM255B, TMEM266, TMEM62, TMEM8B, TMEM97, TMEM9B, TMOD1, TMPRSS11B, TMX3, TNFRSF10A, TNFRSF19, TNFRSF21, TNFSF11, TNRC6A, TNS1, TNS3, TNXB, TOM1L1, TOP2B, TOX2, TP73, TPM4, TPO, TRABD, TRAF7, TRAK1, TRAPPC10, TRAPPC9, TRDN, TRHR, TRIM24, TRIM26, TRIM33, TRIM44, TRIM52, TRIM55, TRIO, TRMT11, TRPC6, TRPC7, TRPM4, TRPS1, TRUB2, TSBP1, TSHZ2, TSNARE1, TSPAN11, TSPAN7, TSPEAR, TTC34, TTC7B, TTLL11, TUBGCP2, TUSC3, TWIST2, TZMP1, UBE2E3, UBE2F, UBE2G1, UBE2N, UBE2Q1, UBE3C, UBR3, UBXN2A, UFD1, UFSP2, UGGT1, UGGT2, UGT8, UHMK1, ULK4, UNC13B, UNC13C, UNC5A, UNC5C, UNC5D, UNK, UPF3A, USH2A, USP30, USP32, USP35, USP36, USP6NL, UST, UTRN, UVRAG, VASN, VBP1, VCF2, VCL, VCPIP1, VDAC3, VEPH1, VPS13A, VPS13B, VPS13C, VPS35L, VPS50, VPS8, VRK2, VSTM2L, VTI1A, VWA5B1, WARS1, WASF3, WASHC4, WDFY2, WDR26, WDR33, WDR7, WDR72, WDR75, WDR86, WNT7A, WWC2, WWOX, WWP2, XAF1, XG, XKR4, XKR6, XPNPEP3, XRCC4, XXYLT1, YEATS4, YWHAE, ZBTB7C, ZC2HC1C, ZCCHC2, ZDHHC11B, ZDHHC17, ZDHHC7, ZEB2, ZFHX3, ZFP36L2, ZFP37, ZFP91, ZFYVE16, ZFYVE28, ZMAT4, ZMYM2, ZNF12, ZNF367, ZNF385B, ZNF385D, ZNF418, ZNF423, ZNF511-PRAP1, ZNF512, ZNF516, ZNF532, ZNF559, ZNF559-ZNF177, ZNF609, ZNF674, ZNF708, ZNF804B, ZNF862, ZNF875, ZNF883, ZNF98, ZNRF2, ZNRF3, ZP4, ZPBP, ZPR1, ZRANB3, ZWILCH
